Source: Rummagene, which extracts columns of genes from supplementary tables. Genes are given as human symbols even where the study used another organism, and not in the table's order.

Genes (246): ACADL, ACO2, ACSS2, AFF4, AHCY, ANKRD11, APLF, ARID1B, ARID5A, ARL14EP, ARNT, ASXL2, ATF2, ATF7, ATF7IP, ATN1, ATRX, ATXN1, BAP1, BCOR, BICRA, BLM, BMP2K, BRCA1, BRD2, BRD4, BRD8, CASP8AP2, CBFA2T2, CBFA2T3, CCDC174, CCNT1, CDK4, CDK7, CHD1L, CHD8, CHEK2, CIC, CREBBP, CSNK2A2, CSTF3, CTBP1, CTC1, CWF19L2, DAXX, DBR1, DNAJC6, DNTTIP1, E2F8, ELF1, ELL, EMSY, EP300, EPM2AIP1, ERCC3, ERCC4, ERCC5, ESS2, ETV3, ETV6, FAM76B, FKBP5, FOXK1, FOXK2, GATA1, GATA2, GMEB1, GPKOW, GPS2, GSE1, GTF2H1, HDAC3, HDAC4, HDAC5, HIRA, ICE1, IKZF2, INTS1, INTS11, INTS2, INTS3, INTS4, INTS6L, IRF2BP1, IRF2BP2, IRF2BPL, JMJD1C, JUNB, JUND, KANSL1, KANSL2, KANSL3, KCTD10, KDM1A, KDM1B, KDM6A, KHDC4, KMT2C, KMT2D, KMT2E, KNL1, LDB1, LIN54, MASTL, MBIP, MBTD1, MCRS1, MED1, MED13, MED13L, MED14, MED16, MED17, MED19, MED23, MED24, MED26, MED4, MED7, MED8, MEF2D, MGA, MORC3, MYBL2, NAB1, NAB2, NACC1, NBN, NCOA1, NCOA2, NCOA3, NCOA6, NCOR1, NCOR2, NELFA, NELFB, NELFCD, NFATC2IP, NFIL3, NFRKB, NR2C1, NR2C2, NRIP1, NSD1, NSD3, PAPOLG, PAXIP1, PCIF1, PHF21A, PIAS1, PIAS3, PIAS4, PML, PMS2, POGZ, PPIL2, PPIL4, PPP4R3B, PREP, PROSER1, PRPF18, PRPF40B, PRR12, PSMC5, QRICH1, RAB38, RACGAP1, RAD54L2, RADX, RARA, RAVER1, RBBP8, RBL2, RBM22, RBM33, RCOR3, RESF1, RMI1, RNF20, RNF40, RTF1, RUNX1, RXRA, RXRB, SAE1, SAP130, SBNO2, SENP6, SETD5, SETDB1, SETX, SIRAL1, SIRT1, SLU7, SMARCAL1, SMC5, SMC6, SMG7, SPDL1, SPEN, STN1, SUGP1, SUPT20H, SUPT5H, SUPT6H, TAF6L, TBL1X, TBL1XR1, TCF20, TET2, TET3, TLE1, TLE3, TLK1, TLK2, TOP3A, TRERF1, TRIM24, TRIM27, TRIM33, TRIM35, TRPS1, UBA2, UBN1, UBN2, UBXN7, WAC, WDR33, WDR70, XRCC5, YEATS2, ZBTB1, ZBTB33, ZFPM1, ZMYM2, ZMYM4, ZMYM5, ZNF106, ZNF148, ZNF280D, ZNF281, ZNF318, ZNF451, ZNF608, ZNF609, ZZZ3
Column: jci-134-176311-s178.xlsx-S1_TurboID_vs_PML-RARA-gene

Genes (19): CTNNB1, HDAC1, HDAC10, HDAC11, HDAC2, HDAC3, HDAC4, HDAC5, HDAC6, HDAC8, HDAC9, TLE1, TLE2, TLE3, TLE4, TLE5, TLE6, TLE7, XIAP
Column: jci-134-176311-s178.xlsx-S2_Nuclear_Complexes-Unnamed_14

Genes (13): BCL9, BCL9L, CTNNB1, HIF3A, LEF1, PYGO2, TCF4, TCF7, TCF7L1, TCF7L2, TLE1, TLE3, TLE4
Column: jci-134-176311-s178.xlsx-S2_Nuclear_Complexes-Unnamed_16

Genes (11): PMEPA1, RAD21, RAD21L1, REC8, SGO2, SMC1A, SMC1B, SMC3, STAG1, STAG2, STAG3
Column: jci-134-176311-s178.xlsx-S2_Nuclear_Complexes-Unnamed_18

Genes (126): AGAP3, AKAP8L, ANKRD2, ARTN, ATR, ATRX, BASP1, BLM, BMAL1, CALCOCO2, CASP8AP2, CBX5, CDK9, CHD3, CHEK2, CHFR, CIART, CIITA, CREBBP, DAPK3, DAXX, DEAF1, EIF3E, EIF4ENIF1, ELF4, GCNA, HIPK1, HIPK2, HIPK3, HIRA, HMBOX1, HSF1, IKBKE, ISG20, KAT6A, KLHL20, LRCH4, MAGEA1, MAGEA10, MAGEA11, MAGEA12, MAGEA2, MAGEA2B, MAGEA3, MAGEA4, MAGEA6, MAGEA8, MAGEA9, MAPK7, MAX, MKNK2, MLIP, MMAB, MORC3, MRE11, MTOR, N4BP1, NBN, NFE2, NR2C1, NSMCE2, PARK7, PATL1, PIAS1, PIAS2, PIAS4, PML, POLR1A, POLR1B, PPARGC1A, PTEN, RAD51, RB1, RDM1, RERE, RFWD3, RGS14, RNF111, RNF4, RNF6, RPA1, RPA2, RPAIN, SATB1, SENP2, SIRT1, SKI, SKIL, SMC5, SMC6, SP100, SP140, SP3, SPN, SPTBN4, SQSTM1, SRSF2, SUMO1, SUMO2, SUMO3, SUMO4, TCF7L2, TDG, TDP2, TENM2, TERT, THAP1, TOP3A, TOPBP1, TOPORS, TP53, TP53INP1, TP53INP2, TRIM16, TRIM27, TRIM8, UBE2I, UBN1, USP7, WDFY3, ZBED1, ZBTB16, ZCCHC12, ZCCHC18, ZMYM2, ZNF451
Column: jci-134-176311-s178.xlsx-S2_Nuclear_Complexes-Unnamed_20

Genes (89): ACTR6, ANP32E, ARID4A, ARID4B, BRD8, BRMS1, BRMS1L, CBX5, CDK2AP1, CDK2AP2, CFDP1, CHD3, CHD4, CHD5, CHD6, CSNK2A1, DMAP1, DNTTIP1, DPEP2, DPEP3, EP400, GATAD2A, GATAD2B, HDAC1, HDAC10, HDAC11, HDAC2, HDAC3, HDAC4, HDAC5, HDAC6, HDAC7, HDAC8, HDAC9, HINT1, HR, ING1, ING2, ING3, JMJD1C, KAT5, KDM3A, KDM3B, MBD2, MBD3, MECOM, MIDEAS, MORF4L1, MORF4L2, MTA1, MTA2, MTA3, NCOR1, NCOR2, NRIP1, OGT, PHF12, PHF21A, RBBP4, RBBP7, RCOR1, RCOR2, RCOR3, RERE, RUVBL1, RUVBL2, SALL1, SAP130, SAP18, SAP30, SAP30L, SATB2, SF3B3, SIN3A, SIN3B, SINHCAF, SRCAP, SUDS3, TAF6L, TBL1X, TBL1XR1, TBL1Y, TET1, TRERF1, TRRAP, ZNF217, ZNF541, ZNF703, ZNHIT1
Column: jci-134-176311-s178.xlsx-S2_Nuclear_Complexes-Unnamed_22

Genes (268): ADNP2, AHDC1, ANKRD11, ARID1A, ARID1B, ARID3A, ARID3B, ARID5A, ARID5B, ARNT, ASH2L, ASXL2, ATF2, ATF7, ATF7IP, ATN1, ATXN1, ATXN1L, BACH1, BAHCC1, BAP1, BBX, BCL11A, BCL9, BCL9L, BCOR, BCORL1, BEND3, BICRA, BRCA2, BRD4, CBFA2T2, CBFA2T3, CBFB, CCDC174, CCNT1, CEBPB, CHAMP1, CHD8, CHD9, CIC, CREB1, CREBBP, CSTB, CSTF2T, CSTF3, CTBP1, CTBP2, CUX1, DCAF7, DPF2, ELF1, ELF2, EMSY, EP300, ERCC4, ERG, ETV3, ETV6, EXO5, FBRS, FLI1, FOSL2, FOXK1, FOXK2, FOXP1, GABPA, GATA1, GATA2, GATAD2A, GATAD2B, GMEB1, GMEB2, GSE1, HDAC2, HDAC3, HDAC4, HDAC5, HHEX, HIRA, HIVEP1, HIVEP2, HMG20B, IKZF1, IKZF2, INTS10, INTS2, INTS4, INTS5, INTS6L, INTS8, IRF2BP1, IRF2BP2, IRF2BPL, JADE3, JMJD1C, JUN, JUNB, JUND, KANSL1, KANSL3, KDM1A, KDM1B, KDM2A, KDM4C, KDM6A, KDM6B, KHDC4, KMT2A, KMT2B, KMT2C, KMT2D, KMT2E, LDB1, LIN54, LMO2, MAML1, MASTL, MAU2, MBD2, MBD3, MBIP, MBTD1, MCCC2, MED1, MED13, MED14, MED15, MED16, MED17, MED8, MEF2D, MGA, MNT, MORC3, MTA1, MTA2, MTA3, MYBL2, NAB1, NAB2, NACC1, NCOA1, NCOA2, NCOA3, NCOA5, NCOA6, NCOR1, NCOR2, NFAT5, NFIC, NFIL3, NFIX, NFRKB, NIPBL, NR2C1, NR2C2, NRIP1, NSD1, OBI1, PAXIP1, PBX2, PHF14, PHF21A, PIAS1, PIAS2, PIAS4, POGZ, POU2F1, PPIL2, PROSER1, PRPF40B, PRR12, QRICH1, RAD21, RAD54L2, RAI1, RBBP4, RBBP8, RBM14, RBM33, RBPJ, RCOR1, RCOR3, RERE, RESF1, RFX1, RFX5, RREB1, RUNX1, RUNX1T1, SAP130, SATB1, SENP6, SETD5, SETX, SIRT1, SKI, SKIL, SLU7, SMARCA2, SMARCC1, SMARCD1, SP2, SPEN, STAG1, STAG2, SUGP1, SUGP2, SUPT20H, TADA1, TADA3, TAL1, TBL1X, TBL1XR1, TCF12, TCF20, TCF3, TCF4, TET2, TET3, TLE1, TLE3, TLE4, TLK2, TNRC18, TOX4, TRERF1, TRIM24, TRIM33, TRPS1, UBN1, UBN2, VGLL4, VPS72, WBP11, WDR33, WDR5, YEATS2, ZBTB1, ZBTB33, ZBTB44, ZBTB7A, ZEB1, ZEB2, ZFPM1, ZGRF1, ZHX1, ZHX2, ZMIZ1, ZMIZ2, ZMYM2, ZMYM3, ZMYM4, ZNF148, ZNF219, ZNF24, ZNF281, ZNF292, ZNF318, ZNF394, ZNF451, ZNF507, ZNF516, ZNF608, ZNF609, ZNF629, ZZZ3
Column: jci-134-176311-s178.xlsx-S3_TurboID_vs_RUNX1-RUNX1T1-gene

Genes (32): BCOR, BMP2K, CASP3, CBFB, GAS7, JMJD1C, KCTD10, LPP, LRRFIP2, LUZP1, MICAL3, MYH11, MYH9, MYL12B, MYO18A, NDRG2, NPLOC4, PALM2AKAP2, PPP1R12C, RNASEL, RUNX1, RUNX2, S100A4, SACS, SASS6, SERPINB2, SMAP2, TAB3, TET2, TRIM65, TRIOBP, ZNF608
Column: jci-134-176311-s178.xlsx-S4_TurboID_vs_CBFB-MYH11-gene

Genes (70): ARFGEF3, ARID1A, ARID1B, ARID3B, BCOR, BICRA, BIRC2, BRAT1, CBFA2T3, CBFB, CSNK2A2, CTNNA1, CTNND1, CUL1, DICER1, ECD, ERG, ETV6, FILIP1L, FOSL2, FOXP1, FOXP4, GSE1, HEATR5A, HEATR6, HLTF, IFT140, INTS3, IRF2BP1, ISG15, ITCH, JMJD1C, KANSL1, KAT7, KDM1A, KHDC4, KMT2C, LDB1, MAP3K4, MCF2L, MED14, MED24, MELK, NCOA3, NR2C1, PIAS1, POLR3E, PPIL2, PRR12, RAD54L2, RB1CC1, RUNX1, RUNX2, RUNX3, SACS, SATB1, SPTA1, TDRD7, TET3, TLE3, TRIO, TRPS1, USP38, VPS41, WASHC4, WDFY3, ZBTB1, ZFPM1, ZNF292, ZNF608
Column: jci-134-176311-s178.xlsx-S5_TurboID_vs_CBFB-gene

Genes (230): ABCD3, AHCTF1, ALDOA, AP4E1, ARFGAP1, ARFGAP3, ARID1B, ARID4A, ASH2L, ATM, ATP13A1, ATP6V1B2, BAIAP2, BAZ1A, BAZ1B, BICRA, BLTP1, BRAT1, BRCA1, BRD7, CAPRIN1, CASP3, CDCA2, CDK5RAP2, CEMIP2, CEP55, CHMP5, CKAP2L, CLCC1, CNBP, CNTRL, COG7, CPSF1, CR1L, CSE1L, CTNNA1, CTSC, CYFIP2, CYP4F3, DHX29, DHX9, DICER1, DIS3L, DMXL1, DNMT3A, DNTTIP2, DPF2, EFR3A, EIF4B, ENAH, ESYT2, EXOSC7, FAAP100, FANCI, FLOT2, FNDC3A, FYB1, GAS7, GCC1, GLO1, GLYR1, GOLGA2, GOLGA5, GORASP2, HEATR5B, HELB, HERC2, HMGCR, HS1BP3, HUWE1, IFT140, IL16, INF2, INPP5F, INTS3, ITGB1, ITGB2, ITPR1, ITPR2, ITPR3, ITPRIP, JAK1, JPT2, KCMF1, KCTD10, KDM1A, KDM2A, KDM5A, KIF20A, KMT2B, KMT2C, KPNA1, LBR, LEMD3, LPCAT1, LRBA, LRRFIP1, LRRFIP2, LRRK1, LUZP1, MACO1, MALT1, MATR3, MCCC1, MCM3AP, MCRS1, MED14, MED23, MIA2, MICAL3, MICALL2, MKI67, MTDH, MYBBP1A, MYH10, MYH11, MYH9, MYL12B, MYO18A, MYOF, NAT10, NCAPG2, NDC1, NDRG2, NECAP2, NEK7, NELFE, NIBAN2, NOP58, NR2C1, NSUN2, NUFIP2, NUP107, NUP160, NUP188, NUP210, NUP85, ORC3, OSBPL8, PADI2, PALM2AKAP2, PBRM1, PDAP1, PDE3B, PDXDC1, PDZD8, PES1, PEX6, PGK1, PHIP, PPIL2, PPME1, PPP1R10, PPP1R12A, PPP1R12C, PPP4R3B, PRPF38B, PRPF6, PSIP1, PTBP1, PTPN1, PTPN7, PTPRE, PTPRJ, PUM1, RAB11FIP1, RASA3, RBL1, RIC1, RNF114, RNF121, RPL4, S100A4, S100A8, S100A9, SATB1, SCYL3, SEC24A, SH3GL1, SIN3A, SKA3, SLC9A1, SMAP2, SMC3, SNRPE, SOAT1, SPECC1, SPG11, SRPRA, STAT2, SUN1, SVIL, SYAP1, SYNE1, SYNE3, TAB3, TAF5, TEX10, THBS1, TLE3, TMEM209, TPD52, TPM3, TRAF7, TRAPPC11, TREML1, TRIM25, TRIOBP, TRPM7, TRPV2, TTC7A, UBR5, URB1, USP28, USP38, VIRMA, VPS13B, VPS33A, VPS41, WASHC4, WDR33, WWOX, XPO1, XPO5, ZBP1, ZC3HC1, ZFPM1, ZFYVE19, ZFYVE26, ZNF292
Column: jci-134-176311-s178.xlsx-S6_CBFB-MYH11_vs_CBFB-gene

Genes (12): ARID1B, BCAR3, CBFB, KMT2A, MYH11, NCOR2, NUP214, PML, RARA, RUNX1, RUNX1T1, RUNX2
Column: jci-134-176311-s181.xlsx-1E_1F-gene

Genes (8): BCOR, CBFB, JMJD1C, MYH11, MYL12B, MYO18A, RUNX1, RUNX2
Column: jci-134-176311-s181.xlsx-6C_6D_6E_6F-gene

Genes (7): HERC2, HUWE1, RNF121, UBR5, USP28, USP38, ZC3HC1
Column: jci-134-176311-s181.xlsx-S7-gene

Paper: PMC10866659
